Paper: PMC9636408 (part 3 of 3)
Gene lists read by software from the paper's tables and supplementary files (Rummagene). Names were converted to human gene symbols, whatever the organism studied; row order is not kept.

Column: 41467_2022_34395_MOESM2_ESM.xlsx-supplementary_data_7-Unnamed_4
Caption: profile the TME landscape of solid cancers, we compiled a single-cell transcriptional atlas in **1**  Supplementary Data 1-10
Genes (36): APOH, APP, CCND2, COL3A1, COL5A2, CXCL6, FGFR1, FSTL1, ITGAV, JAG1, JAG2, KCNJ8, LPL, LRPAP1, LUM, MSX1, NRP1, OLR1, PDGFA, PF4, PGLYRP1, POSTN, PRG2, PTK2, S100A4, SERPINA5, SLCO2A1, SPP1, STC1, THBD, TIMP1, TNFRSF21, VAV2, VCAN, VEGFA, VTN

Column: 41467_2022_34395_MOESM2_ESM.xlsx-supplementary_data_8-Supplementary_data_file_8_Differentially_expressed_genes_in_each_state_of_CAFs_CAFstate1-3
Caption: profile the TME landscape of solid cancers, we compiled a single-cell transcriptional atlas in **1**  Supplementary Data 1-10
Genes (1083): A2M, ABCA8, ACTA2, ACTB, ACTG1, ACTN1, ACTN4, ADAMTS1, ADAMTS2, ADAR, ADD3, ADH1B, ADIRF, AEBP1, AHNAK, AIDA, AKAP13, AKAP9, AKR1A1, AKR7A2, ALDH1A1, ALDH2, ALKBH7, ANAPC16, ANGPTL2, ANKH, ANKRD28, ANP32B, ANTXR1, ANTXR2, ANXA1, ANXA11, ANXA2, ANXA5, ANXA6, AOPEP, AP3S1, APOD, APOE, APOL1, APP, ARF4, ARF5, ARGLU1, ARHGDIB, ARL2BP, ARL6IP4, ARL6IP5, ARPC1A, ARPC1B, ARPC3, ARPC5, ASPN, ATF3, ATF4, ATP1B3, ATP5F1A, ATP5F1B, ATP5F1C, ATP5F1D, ATP5F1E, ATP5IF1, ATP5MC2, ATP5MC3, ATP5ME, ATP5MF, ATP5MG, ATP5MJ, ATP5MK, ATP5PD, ATP5PF, ATP5PO, ATP6V0E1, ATP6V1G1, ATRX, AXL, B2M, B4GALT1, BBLN, BBX, BCAM, BEX3, BGN, BHLHE40, BICC1, BNC2, BOC, BRI3, BST2, BTF3, BTG1, BTG2, BTG3, BUD31, C11orf96, C12orf57, C1QTNF3, C1R, C1S, C3, C7, CACYBP, CALD1, CALM1, CALM3, CALR, CALU, CAMLG, CAMTA1, CAP1, CAPN1, CAPZB, CARHSP1, CAV1, CAV2, CAVIN1, CAVIN3, CBX6, CCDC107, CCDC80, CCDC85B, CCL2, CCN1, CCN2, CCNI, CCNL1, CCPG1, CCT2, CCT4, CCT5, CD151, CD248, CD55, CD63, CD74, CD81, CD9, CD99, CDH11, CDKN1A, CEBPD, CERCAM, CFD, CFH, CFI, CHCHD10, CHD9, CHMP3, CHPF, CHURC1, CIRBP, CKAP4, CLEC11A, CLIC1, CLK1, CLMP, CMTM3, CNIH1, CNIH4, CNN2, COL10A1, COL11A1, COL12A1, COL14A1, COL15A1, COL16A1, COL18A1, COL1A1, COL1A2, COL3A1, COL4A1, COL4A2, COL5A1, COL5A2, COL6A1, COL6A2, COL6A3, COL8A1, COMMD6, COPA, COPS6, COPS8, COPS9, COPZ2, COX14, COX17, COX20, COX4I2, COX5B, COX6A1, COX7A1, COX7A2L, COX7B, COX7C, COX8A, COXFA4L2, CPE, CPXM1, CRABP2, CREB3L1, CREG1, CREM, CRIP1, CRIP2, CRISPLD2, CSNK1A1, CSRP1, CSRP2, CST3, CTDSP2, CTHRC1, CTSA, CTSB, CTSD, CTSF, CTSK, CTSL, CTSZ, CTTN, CXCL12, CXCL14, CXCL2, CXCL3, CXCL8, CYB5A, CYB5R3, CYBA, CYBRD1, CYC1, CYCS, CYP1B1, DAAM1, DAB2, DAD1, DAP, DAZAP2, DBI, DCN, DCTN2, DCTN3, DDAH2, DDR2, DDX17, DDX21, DDX3X, DDX5, DEK, DESI2, DKK3, DNAJA1, DNAJB1, DPM1, DPP7, DPT, DPYSL3, DST, DSTN, DUT, DYNC1I2, EBF1, ECM1, EDF1, EEF1A1, EEF1D, EEF2, EFEMP1, EFEMP2, EHD2, EID1, EIF1, EIF2AK2, EIF2S2, EIF2S3, EIF3D, EIF3E, EIF3F, EIF3G, EIF3H, EIF3I, EIF3K, EIF3L, EIF3M, EIF4A1, EIF4A2, EIF4A3, EIF4B, EIF4G1, EIF4G2, EIF5, EIF5A, ELN, ELOB, ELOC, EMC10, EMILIN1, EMP1, EMP3, ENG, ENO1, EPAS1, EPB41L2, EPS8, ERGIC1, ERLEC1, EVA1B, F2R, FABP5, FAM114A1, FAM3C, FAP, FAU, FBL, FBLN1, FBLN2, FBLN5, FBN1, FBXO32, FCGRT, FGFR1, FHL2, FIBIN, FILIP1L, FKBP10, FKBP5, FKBP7, FKBP8, FKBP9, FLNA, FN1, FOXN3, FOXO3, FOXP1, FRMD6, FRZB, FSCN1, FSTL1, FTH1, FTL, FUNDC2, FXYD1, FXYD6, G3BP1, GABARAP, GABARAPL1, GADD45A, GADD45B, GADD45GIP1, GALNT1, GAS1, GAS6, GASK1B, GDI2, GEM, GGT5, GJA4, GLG1, GLT8D1, GLT8D2, GNAI2, GNB2, GNG12, GNG5, GOLGA2, GOLIM4, GOLM1, GOLM2, GOPC, GPAA1, GPNMB, GPX1, GPX4, GPX8, GRINA, GRN, GSDMD, GSN, GSTM3, GSTO1, GSTP1, GTF2A2, GTF2H5, GTF2I, H2AJ, H2AZ1, H3-3A, H3-3B, H4C3, HCFC1R1, HDLBP, HEG1, HES4, HEXB, HIF1A, HIGD1B, HLA-A, HLA-B, HLA-C, HLA-DRA, HMGB1, HMGB2, HMGN1, HMGN2, HMOX1, HNRNPA1, HNRNPA2B1, HNRNPA3, HNRNPC, HNRNPD, HNRNPDL, HNRNPH3, HNRNPK, HNRNPM, HOPX, HSBP1, HSP90AA1, HSPA1A, HSPA1B, HSPA5, HSPA9, HSPB1, HSPB6, HSPD1, HSPE1, HSPG2, HSPH1, HTRA1, HTRA3, ID1, ID2, ID3, ID4, IER3, IFI27, IFI6, IFITM1, IFITM2, IFITM3, IGBP1, IGF1, IGFBP2, IGFBP3, IGFBP4, IGFBP5, IGFBP6, IGFBP7, IL32, IL6, IL6ST, ILF2, ILK, INHBA, ISCU, ISG15, ISLR, ISOC2, ISYNA1, ITGA1, ITGB1, ITGB5, ITGBL1, ITM2B, ITM2C, JAG1, JOSD2, JTB, JUN, JUNB, KANK2, KDELR1, KDELR2, KDELR3, KMT2E, KRTCAP2, KTN1, LAMB1, LAMB2, LAMP1, LAMP2, LAMTOR5, LARP7, LBH, LGALS1, LGALS3, LGALS3BP, LHFPL6, LIMA1, LITAF, LMAN1, LMF2, LMOD1, LOX, LOXL1, LPP, LRP1, LRP10, LSM14A, LSM3, LSP1, LTBP1, LTBP2, LTBP3, LTBP4, LUC7L3, LUM, LXN, LY6E, MACF1, MAF1, MAFB, MAGED1, MAGOH, MAP1B, MAP1LC3B, MAP4, MARCKS, MARCKSL1, MARVELD1, MAT2A, MBTPS1, MCAM, MCL1, MDH1, MDK, MED10, MEF2C, MEIS2, METTL26, MFAP2, MFAP4, MFAP5, MFGE8, MGP, MGST1, MGST3, MIDN, MMP11, MMP14, MMP2, MMP23B, MORF4L2, MPZL1, MRC2, MRFAP1, MRPL18, MRPL33, MRPL36, MT-ATP6, MT-CYB, MT-ND3, MT-ND4, MT-ND4L, MT-ND5, MT1E, MT1M, MT1X, MT2A, MTDH, MTHFD2, MVP, MXRA5, MXRA7, MXRA8, MYADM, MYDGF, MYH10, MYH11, MYH9, MYL12B, MYL6, MYL9, MYLK, MZT2B, N4BP2L2, NACA, NAMPT, NAP1L1, NBEAL1, NBL1, NCOR2, NDRG2, NDUFA1, NDUFA12, NDUFA13, NDUFA3, NDUFA6, NDUFB1, NDUFB10, NDUFB2, NDUFB3, NDUFB6, NDUFB7, NDUFB8, NDUFB9, NDUFS2, NDUFS5, NDUFS6, NDUFS7, NDUFV2, NENF, NEXN, NFIA, NFIB, NFIC, NFIX, NFKBIA, NFKBIZ, NHP2, NICOL1, NKTR, NME1, NME3, NME4, NNMT, NOP10, NOP53, NOTCH2, NOTCH3, NPC2, NPDC1, NR2F1, NR2F2, NR4A1, NREP, NSA2, NUCB1, NUCB2, NUCKS1, NUDT4, NUPR1, OAZ2, ODF2L, OGN, OLFML3, OMD, OS9, OSBPL8, OSTC, P4HB, PA2G4, PABPC1, PAIP2, PALLD, PAM, PBX1, PCOLCE, PDCD5, PDGFRA, PDGFRB, PDGFRL, PDIA3, PDIA4, PDIA6, PDK4, PDLIM1, PDLIM2, PDLIM3, PDLIM4, PDLIM7, PEBP1, PERP, PET100, PFDN2, PFDN4, PFN1, PGAM1, PGK1, PGLS, PHF14, PHLDA1, PHLDA2, PHLDA3, PHLDB1, PIGT, PIK3R1, PIN1, PKIG, PKM, PLA2G2A, PLAU, PLAUR, PLD3, PLEC, PLEKHA5, PLIN2, PLOD1, PLOD2, PLPP3, PLSCR1, PLSCR4, PLTP, PLXDC2, PMP22, PNISR, PNRC1, PNRC2, PODN, POLR2F, POLR2L, POSTN, PPA1, PPDPF, PPFIBP1, PPIA, PPIB, PPIC, PPIG, PPP1CB, PPP1CC, PPP1R12A, PPP1R12B, PPP1R14A, PPP3CA, PRCP, PRDX1, PRDX2, PRDX3, PRDX4, PRELP, PRKCSH, PRNP, PRRC2C, PRRX1, PRSS23, PSAP, PSENEN, PSMA3, PSMA7, PSMB7, PSME1, PSME2, PTEN, PTGDS, PTGFRN, PTGIS, PTGS2, PTK7, PTMA, PTMS, PTN, PTP4A3, PTTG1IP, PXDN, QSOX1, RAB13, RAB18, RAB1A, RAB31, RAB34, RAB7A, RABAC1, RAC1, RACK1, RAD23A, RALY, RANBP1, RARRES1, RARRES2, RBBP7, RBIS, RBM8A, RBMS3, RBMX, RBP1, RBPMS, RCN1, RCN3, REEP5, REX1BD, RFC1, RGCC, RGS2, RGS5, RHOB, RHOBTB3, RNASEH2C, RND3, RNF181, RNF213, RNPS1, ROCK1, ROMO1, RPL10, RPL10A, RPL12, RPL13, RPL13A, RPL14, RPL15, RPL17, RPL18, RPL18A, RPL21, RPL22, RPL22L1, RPL23A, RPL24, RPL26, RPL27, RPL28, RPL29, RPL3, RPL31, RPL32, RPL34, RPL35, RPL36A, RPL37A, RPL39, RPL4, RPL41, RPL5, RPL6, RPL7, RPL7A, RPL8, RPL9, RPLP2, RPN1, RPS10, RPS12, RPS14, RPS15, RPS15A, RPS16, RPS19, RPS2, RPS23, RPS24, RPS25, RPS26, RPS27, RPS27A, RPS27L, RPS28, RPS29, RPS3, RPS3A, RPS4X, RPS4Y1, RPS5, RPS6, RPS7, RPS8, RPS9, RPSA, RRBP1, RSF1, RTF1, RTN4, RTRAF, RUNX1, RUNX1T1, S100A10, S100A11, S100A13, S100A16, S100A4, S100A6, SAP18, SAR1A, SAT1, SBDS, SCARB2, SCPEP1, SDF4, SDHD, SEC23A, SEC24D, SEC31A, SEC61A1, SEC61B, SEC61G, SEC62, SEC63, SELENOK, SELENOM, SELENOP, SELENOW, SEM1, SEMA3C, SERF2, SERINC1, SERPINB6, SERPINF1, SERPINH1, SERTAD1, SET, SF3B2, SF3B6, SFPQ, SFRP2, SFRP4, SFT2D1, SH3BGRL, SH3D19, SH3PXD2A, SIVA1, SLC25A3, SLC25A6, SLC2A3, SLC38A10, SLC38A2, SLC39A1, SLC39A7, SLC3A2, SLC44A1, SLIRP, SLIT2, SMDT1, SMOC2, SNAI2, SNRNP70, SNRPB, SNRPB2, SNRPD1, SNRPD2, SNRPD3, SNRPE, SNRPF, SNRPG, SNU13, SNX9, SOCS3, SOD1, SOD2, SOD3, SON, SOX4, SPARC, SPARCL1, SPATS2L, SPON1, SPON2, SPRY1, SPTAN1, SPTBN1, SPTSSA, SQSTM1, SRGN, SRPX, SRRM1, SRRM2, SRSF3, SRSF7, SRSF9, SSBP1, SSPN, SSR2, SSR3, SSR4, ST13, STAT1, STAT2, STOM, STUB1, SULF1, SUMO2, SUMO3, SVEP1, SVIL, SYF2, SYNPO2, SYPL1, TACC1, TAGLN, TAGLN2, TAPBP, TAX1BP3, TBL1XR1, TCEAL4, TCEAL9, TCF25, TCF4, TCP1, TGFB1I1, TGFBI, TGIF1, THBS1, THBS2, THY1, TIMM13, TIMP1, TIMP2, TIMP3, TINAGL1, TLN1, TMBIM6, TMED10, TMED2, TMED3, TMEM119, TMEM167A, TMEM176A, TMEM176B, TMEM204, TMEM248, TMEM258, TMEM45A, TMEM98, TMSB10, TMSB4X, TMT1A, TNFAIP6, TNFRSF12A, TNFRSF1A, TNFSF10, TNRC6B, TNS1, TNXB, TOB1, TP53I13, TPBG, TPI1, TPM1, TPM2, TPPP3, TPR, TRIR, TSC22D1, TSC22D3, TSHZ2, TSPAN4, TSPO, TTC3, TUBA1A, TUBB, TUBB4B, TUFM, TXN, TXNDC17, TXNIP, TXNL1, TYMP, UACA, UAP1, UBA2, UBB, UBC, UBE2A, UBE2B, UBE2D3, UBE2E2, UBE2E3, UBE2N, UBL5, UBXN1, UBXN4, UFM1, UGP2, UQCR10, UQCRB, UQCRQ, USP22, VAMP2, VAT1, VCAN, VDAC1, VDAC2, VEGFB, VGLL4, VIM, VKORC1, VMP1, VPS28, WASF2, WDR1, WDR83OS, WSB1, WTAP, YBX1, YBX3, YIF1A, YIPF3, YPEL5, YWHAH, YWHAZ, ZBTB20, ZCCHC24, ZEB1, ZFHX3, ZFP36L2, ZNF106, ZNF428

Column: 41467_2022_34395_MOESM2_ESM.xlsx-supplementary_data_9-Supplementary_data_file_9_The_gene_list_of_the_angiogenesis_hallmark_signature
Caption: profile the TME landscape of solid cancers, we compiled a single-cell transcriptional atlas in **1**  Supplementary Data 1-10
Genes (343): ABHD17A, ABL2, ADAMTS1, ADAMTS4, ADCY3, ADGRG1, ADISSP, AFAP1L1, AGRN, AKAP13, ANGPT2, ANKRD11, APLNR, ARHGAP18, ARHGEF12, ARHGEF17, ARHGEF7, ARID1A, ARID5A, ARIH1, ARL15, ARL6IP4, ARPC2, ARPC5L, ASAP1, ATF3, ATP1B3, BAG3, BBLN, BPTF, BRD2, BRD4, BRD7, BTNL9, C5orf24, CA2, CAMK2N1, CAVIN1, CAVIN2, CCDC3, CCND1, CDA, CDC42EP5, CDH13, CDK2AP1, CDKN1A, CEBPD, CHD4, CHMP3, CHURC1, CLMN, CMIP, CNOT6L, COPS9, COX4I1, COX4I2, COX7A1, COXFA4L2, CPEB4, CPM, CPNE2, CREBRF, CRK, CSNK1E, CTTNBP2NL, CYGB, DDX21, DDX46, DEK, DENND3, DGKD, DGKH, DHRS3, DHX36, DLL4, DOCK6, DYNC1LI2, DYNLL1, DYSF, EBF1, EDNRB, EFHD2, EFNB2, EHD2, EID1, EIF3A, EIF4A1, ELF2, ELMO1, ENPP2, EPC1, ERG, ESM1, EVA1B, EXOC3L2, FABP4, FADS3, FAM110D, FAM162B, FAM43A, FAU, FBLIM1, FERMT2, FEZ2, FILIP1, FIS1, FOS, FOSB, FOXC1, FRMD3, FUS, FXYD6, GJA4, GJC1, GLRX5, GNB2, GPR4, GPX1, GRB10, GRK5, GTF2I, GUCY1A1, GUCY1A2, H1-10, H2AX, H4C3, HAPSTR1, HBEGF, HECW2, HES4, HEXIM1, HEY1, HIGD1B, HIP1, HIPK2, HNRNPAB, HSP90AB1, ID3, IER2, IER5, IER5L, IGFBP2, IGFBP3, INHBB, INTS6, IRF9, ISG15, ISYNA1, ITGA1, ITGA7, ITGA8, ITGB1, IVNS1ABP, JAG1, JAG2, JUN, KCNJ8, KCNN3, KDM6B, KIAA0040, KIF5B, KLF9, KLHL23, KLHL5, KMT2A, LDLR, LHFPL6, LIMCH1, LIMS1, LIMS2, LMNA, LMO2, LRATD1, LRRC8A, MAGI1, MALL, MAP4K4, MAPRE2, MAST4, MCAM, MCF2L, MCTP1, MECOM, MGLL, MLEC, MPRIP, MPZL2, MSX1, MTDH, MTPN, MXD4, MYCBP2, MYH11, MYLIP, MYO1B, MYO1C, MZT2B, NAA10, NCOA3, NECTIN2, NES, NEURL1B, NFIA, NR4A1, NRP2, NUAK1, NUDT3, NUDT4, OAZ2, OLFML2A, OSBPL1A, PAK2, PARP14, PDGFA, PDGFB, PDGFD, PFN1, PGF, PGM2L1, PHACTR2, PHACTR4, PIK3C2A, PIK3R3, PINK1, PITPNC1, PKIG, PKP4, PLCB1, PLEKHA1, PLEKHA3, PLK2, PLK3, PLXNA2, PMEPA1, POLR2F, POLR2J3, PPP1R10, PPP1R15A, PRDM1, PREX1, PRXL2A, PTMS, PTP4A3, PTPN14, PTPRE, PTPRG, PTPRM, PURA, RABGAP1, RALBP1, RAP2A, RAPGEF2, RAPGEF5, RASAL2, RASD1, RASGRP3, RBBP6, RBMS1, RBPMS, RCAN2, RGS16, RGS3, RHOB, RILPL2, RND1, RNF213, RNF7, ROCK1, ROCK2, RPS2, RPS4Y1, RPS6KA2, RPS7, RPS9, RRAS, RRBP1, RSF1, RTF1, SASH1, SAV1, SELENOW, SERBP1, SETD5, SH2B3, SHROOM4, SIVA1, SLC12A2, SLC25A5, SLCO3A1, SMTN, SNAI1, SNRK, SOX17, SOX4, SOX7, SPRY4, SRRM1, SRRM2, SRSF9, STEAP4, SYNPO2, TBC1D1, TBX2, TESC, THSD7A, TIMP3, TINAGL1, TIPE1, TLN1, TMEM233, TMEM255B, TMOD3, TNFRSF10D, TNFRSF4, TNRC6B, TNS1, TNS2, TP53I11, TRIOBP, TRIR, TSPAN13, TSPAN14, TUBB4B, UACA, UBE2J1, UBE2S, UBXN1, UGCG, VAMP2, VASP, WASF2, WFDC1, XAF1, YBX1, YME1L1, YPEL2, YTHDC1, YY1, ZBTB16, ZBTB7A, ZC3HAV1, ZEB1, ZFHX3

Column: 41467_2022_34395_MOESM2_ESM.xlsx-supplementary_data_10-Supplementary_data_file_10_The_top_genes_gradually_enriched_during_the_EndMT_process
Caption: profile the TME landscape of solid cancers, we compiled a single-cell transcriptional atlas in **1**  Supplementary Data 1-10
Genes (31): AEBP1, BGN, C1QTNF1, C1S, CD44, CD74, COL1A1, COL3A1, COL6A1, DCN, EMP1, ENG, GEM, HLA-DPB1, HLA-DRA, HSPG2, ISYNA1, KANK2, LGALS3BP, MFGE8, MT1M, MYL9, MYLK, NDRG1, NPDC1, PALLD, PLAC9, RARRES2, TGFBR2, WWTR1, ZEB2
